Paper: PMC11726571
Source: Rummagene, which extracts columns of genes from supplementary tables. Genes are given as human symbols even where the study used another organism, and not in the table's order.

Column: ja4c15936_si_001.pdf-0-Unnamed_0
Genes (20): BBS9 C12orf57 C2 C3 C4A C5 C6 C7 C9 CD82 CKLF MIEN1 NUCLEOLIN PLAC8 POLR3E POLR3F POLR3G POLR3H SUPT20H TBL1XR1
